Paper: PMC8261504 (part 20 of 183)
Source: Rummagene, which extracts columns of genes from supplementary tables. Genes are given as human symbols even where the study used another organism, and not in the table's order.

Column: ADVS-8-2101458-s013.xlsx-S_Table_8_3_GSE21032-Unnamed_32
Caption: Supporting Table 8.3  Click here for additional data file
Genes (2248): AADAT, AARS1, AATF, ABCA4, ABCA7, ABCB11, ABCC1, ABCC5, ABCC6, ABCG1, ABHD10, ABHD14A, ABI3BP, ABITRAM, ABL1, ABLIM1, ABR, ABRAXAS2, ACAA1, ACAA2, ACACB, ACADM, ACAN, ACD, ACLY, ACOT7, ACOX2, ACSL5, ACSM4, ACTN4, ACYP2, ADAM15, ADAM17, ADAM19, ADAM8, ADAMTS1, ADAP1, ADCY3, ADCY4, ADCY9, ADCYAP1, ADGRE1, ADGRE2, ADGRG2, ADGRG6, ADGRL3, ADH4, ADIPOR1, ADORA2B, ADRA1A, ADRA1B, ADRA2B, ADRB2, AEBP1, AEN, AFDN, AFP, AGA, AGPAT3, AGPS, AGXT, AIP, AJAP1, AK2, AK5, AKAP10, AKAP12, AKAP17A, AKNA, AKR7A2, AKT1, AKT2, AKT3, ALAD, ALDH18A1, ALDH1A2, ALDH1A3, ALDH3A1, ALDH5A1, ALDH7A1, ALG10, ALOX12B, ALOX5, ALPK2, ALX4, AMD1, AMPD1, AMY1A, ANGEL1, ANGPTL2, ANGPTL4, ANK2, ANK3, ANKDD1B, ANKRD10, ANKRD33B, ANKRD46, ANLN, ANP32E, ANTXR2, ANXA5, ANXA8L1, ANXA9, AOC2, AOPEP, AOX1, AP1G1, AP1S1, AP2S1, APAF1, APBB1IP, APC, APEX1, APLNR, APMAP, APOB, APOBEC3B, APOC2, APP, APTX, AQP1, AQP2, AQP3, AQP8, ARHGAP12, ARHGAP22, ARHGAP45, ARHGAP9, ARHGDIA, ARHGDIB, ARHGEF1, ARHGEF12, ARHGEF15, ARHGEF17, ARHGEF6, ARHGEF7, ARID5A, ARID5B, ARL14, ARMC1, ARMCX1, ARMCX2, ARPC1B, ARPC2, ARPC3, ARSK, ASAP1, ASB11, ASB7, ASGR1, ASNS, ASPH, ASPHD2, ASPM, ASPN, ASZ1, ATAD2, ATG12, ATG13, ATOSA, ATP13A3, ATP1A2, ATP1A3, ATP2B1, ATP2B4, ATP2C1, ATP4A, ATP5F1A, ATP5F1E, ATP5IF1, ATP5MC3, ATP6V0A2, ATP6V0D1, ATP6V1B2, ATP6V1F, ATP6V1G2, ATP9A, ATR, ATRN, ATXN3L, AUNIP, AURKA, AURKB, AXIN1, B3GALT2, B3GALT6, B3GNT8, B4GALT2, B4GALT3, B4GALT4, B4GALT6, B4GALT7, BAAT, BACH2, BAD, BAIAP2, BANF1, BATF3, BAX, BAZ2B, BCAM, BCAT2, BCL2, BCL2L1, BCL2L2, BCL3, BCL6, BCL7A, BCO1, BCO2, BCR, BDNF, BEND4, BEST2, BET1L, BGN, BHLHA15, BHLHE40, BHMT, BID, BIK, BIN1, BLCAP, BLM, BLTP2, BMP1, BMP4, BMP7, BMP8B, BMPR1B, BPNT2, BRAF, BRCA1, BRD7, BRF2, BSN, BTC, BTG1, BTG2, BTK, BTN3A3, BTNL3, BUB1, BYSL, BZW2, C11orf21, C11orf24, C1QB, C1QC, C1QTNF4, C1S, C1orf52, C1orf53, C2, C2CD2, C3AR1, C3orf80, C4BPB, C5AR1, C5orf34, CA6, CA8, CAB39, CABCOCO1, CABLES1, CABYR, CACHD1, CACNA1B, CACNA1D, CACNB3, CACNG3, CADPS, CALCOCO1, CALHM6, CALM1, CALM2, CALM3, CALML5, CALU, CAMK2A, CANT1, CAPN5, CARD11, CASC3, CASK, CASKIN1, CASP1, CASP2, CASP8AP2, CASP9, CAT, CAV1, CBFA2T3, CBLB, CBLC, CBS, CBX1, CBX3, CCHCR1, CCIN, CCL1, CCL14, CCL15, CCL2, CCL4, CCL7, CCL8, CCN2, CCNA2, CCNB1, CCND1, CCND2, CCNDBP1, CCNE2, CCNG1, CCNG2, CCNH, CCNI, CCNL1, CCNL2, CCR2, CCR5, CCR9, CCT2, CCT4, CCT5, CCT7, CD109, CD14, CD164, CD1A, CD207, CD24, CD247, CD27, CD2AP, CD300A, CD302, CD33, CD34, CD3D, CD3G, CD40, CD40LG, CD44, CD55, CD72, CD79A, CD81, CD83, CD9, CDA, CDC23, CDC25A, CDC25B, CDC27, CDC37, CDC42, CDC42EP2, CDC45, CDC6, CDH13, CDH20, CDH3, CDK1, CDK2, CDK5, CDK5R1, CDK6, CDKN1A, CDKN1C, CDKN2C, CDR2L, CDSN, CDT1, CDV3, CDX2, CEBPD, CELF1, CENPA, CENPB, CENPC, CENPE, CENPF, CENPK, CENPN, CEP164, CEP70, CEPT1, CERS2, CES5A, CETN2, CFD, CFDP1, CGA, CHAC2, CHCHD10, CHD3, CHGB, CHIT1, CHN1, CHN2, CHODL, CHRM2, CHRNA5, CHRNE, CHST1, CHTF8, CHUK, CISH, CITED2, CITED4, CIZ1, CKAP2, CKB, CKMT2, CLASP1, CLDN14, CLDN3, CLDN5, CLDN8, CLEC2B, CLEC4E, CLGN, CLNK, CLPS, CLTA, CLTC, CLU, CMBL, CMPK1, CMTR1, CNIH4, CNKSR1, CNR2, CNST, COL10A1, COL11A1, COL16A1, COL18A1, COL1A1, COL3A1, COL4A1, COL4A2, COL4A4, COL4A5, COL5A1, COL5A2, COL9A2, CORO1A, CORO2A, COTL1, COX17, COX7C, COXFA4, CPE, CPM, CPNE9, CPSF2, CR1, CRABP1, CRADD, CRAT, CREB1, CREB3L1, CREB3L2, CREBBP, CREBL2, CRELD1, CREM, CRH, CRHBP, CRHR2, CRIM1, CRK, CRLF2, CRNKL1, CROT, CRTAP, CRYGA, CRYZ, CSDC2, CSF1, CSF2, CSF2RB, CSGALNACT1, CSK, CSN3, CSNK1A1, CSNK1E, CSNK1G2, CSNK1G3, CSNK2B, CSRP2, CST3, CST5, CSTB, CSTF1, CSTF2T, CSTF3, CTAGE9, CTBP1, CTBP2, CTDSPL, CTF1, CTH, CTNNA1, CTNNB1, CTSD, CTSE, CTSH, CTSL, CTSZ, CTTN, CUL2, CUL3, CUL4A, CUL9, CUX1, CX3CL1, CX3CR1, CXCL10, CXCL12, CXCL16, CXCL8, CYBC1, CYCS, CYFIP2, CYP1A1, CYP26A1, CYP2A13, CYP2B6, CYP2C9, CYP2D6, CYP2F1, CYP2U1, CYP4F8, CYP7A1, CYSLTR1, CYSLTR2, CYTIP, DAB2, DAO, DAP, DAP3, DAPK1, DAPK2, DAPK3, DARS1, DBI, DBNDD1, DBR1, DBT, DCAF17, DCLK1, DCN, DCPS, DCT, DCTN1, DCTN6, DCXR, DDB1, DDC, DDIT3, DDIT4, DDR1, DDX11, DDX3Y, DDX5, DDX59, DECR1, DEFA1, DEFB119, DEFB128, DEFB129, DEFB4A, DEGS1, DEK, DENND3, DEPP1, DERL1, DFFA, DGKD, DGKZ, DGLUCY, DHFR, DHRS13, DHX15, DIO2, DIPK1A, DKK1, DKK3, DLAT, DLC1, DLD, DLGAP5, DLL3, DMAC2, DMBT1, DMTN, DNAJB1, DNAJB11, DNAJC12, DNMT1, DNMT3B, DOCK9, DPY19L3, DPYSL2, DRD2, DROSHA, DSC2, DSPP, DTD2, DTL, DUSP1, DUSP2, DUSP4, DUSP5, DVL1, DXO, DYNC1H1, DYNC1LI1, DYNLT2, E2F1, E2F3, E2F6, E2F8, EBAG9, EBF1, EBNA1BP2, ECHS1, ECI1, ECM1, EDA2R, EDN2, EEF1A1, EEF1E1, EEIG1, EFHD1, EFNA3, EFNB2, EGLN1, EGR1, EGR3, EHMT2, EID2, EIF1, EIF1AX, EIF2S1, EIF3D, EIF3G, EIF4A1, EIF4B, EIF4E, ELAVL4, ELF1, ELK1, ELK3, ELK4, ELN, ELOC, ELOVL5, ELOVL6, EMC7, ENAH, ENC1, ENO1, ENO3, ENPP2, ENTPD6, EP300, EPB41L2, EPHA2, EPHA5, EPHA7, EPHB3, EPRS1, ERAP2, ERBB2, ERBB3, ERBIN, ERC1, ERCC8, ERLIN2, ERMAP, ESPN, ESR1, ETS2, ETV5, ETV6, EVI2A, EVI5, EVL, EXOC5, EXOSC2, EXOSC9, EXPH5, EXTL1, EXTL3, EZH2, EZHIP, EZR, F2R, F3, FA2H, FAAH, FAAP100, FABP1, FABP3, FABP5, FAIM2, FAM110B, FAM117A, FAM120A, FAM174B, FAM217B, FAM25C, FANCD2, FANCF, FANCI, FANCL, FARP2, FARS2, FAS, FBLN1, FBLN2, FBN1, FBXL6, FBXW7, FCGR3A, FCN3, FEN1, FETUB, FEZ1, FGA, FGB, FGF10, FGF2, FGF23, FGF3, FGF8, FGFR1, FGFR3, FGFR4, FGL2, FHIT, FHL5, FIGNL1, FJX1, FKBP5, FLNA, FLNC, FLOT1, FLRT3, FLT4, FLVCR2, FMO3, FMO5, FN1, FNDC4, FNTA, FOLH1, FOSB, FOSL1, FOXA1, FOXJ1, FOXO1, FRAT1, FSCN1, FSD1L, FTH1, FUT8, FXYD3, FZD2, FZD6, G6PD, GABARAPL1, GABPB1, GABRG2, GABRG3, GABRR2, GAD1, GADD45B, GALNT1, GALNT10, GALNT2, GALNT3, GANAB, GAS1, GAS2L3, GAS6, GASK1B, GATA2, GATA3, GATA4, GATA6, GATM, GBP2, GBP6, GCG, GCK, GCNT1, GCSH, GDA, GDE1, GDI1, GEM, GFI1B, GFPT1, GFRA2, GGCT, GGH, GGT7, GIMAP6, GINS3, GINS4, GJA1, GJA4, GJD2, GK, GLA, GLCE, GLOD4, GLRA2, GLUL, GLYCTK, GMPPA, GNA11, GNA12, GNA13, GNAI2, GNAO1, GNAS, GNB1, GNB1L, GNB2, GNB4, GNB5, GNG2, GNG4, GNG8, GNGT1, GNGT2, GNPDA2, GNS, GOT1, GP9, GPAM, GPC1, GPCPD1, GPD1, GPD1L, GPLD1, GPM6B, GPR27, GPR84, GPRC5D, GPX1, GRB10, GRB2, GRIN2C, GRK2, GRM8, GSK3A, GSK3B, GSN, GSTA1, GSTA4, GSTO1, GSTT1, GSTT2, GTF2A1, GTF2E2, GTF2F2, GTF2H1, GTF3C2, GTSE1, GUCD1, GUCY1B1, GUSB, GXYLT2, GZMA, GZMK, H1-2, H1-3, H2AC20, H2AC21, H2AC6, H2AX, H2AZ1, H2AZ2, H2BC1, H2BC21, H3-3B, H3C4, HADH, HAPSTR1, HAX1, HBG2, HBP1, HCK, HCLS1, HDAC2, HDC, HDDC2, HDGFL1, HDIP1, HEG1, HENMT1, HERC5, HES1, HES2, HEY2, HGF, HGS, HHEX, HHIP, HIF1A, HIGD1A, HIPK3, HK1, HK2, HLA-A, HLA-DMA, HLA-DMB, HLA-DPB1, HLA-DQA1, HLA-DQB1, HLA-DRA, HLA-G, HMGA1, HMGCR, HMGN2, HNF4A, HNRNPA3, HNRNPDL, HNRNPH1, HNRNPL, HNRNPU, HOXA7, HOXB3, HOXC10, HOXC5, HPD, HPGDS, HPRT1, HRAS, HS3ST5, HS6ST1, HS6ST2, HSD11B2, HSD17B2, HSD17B4, HSD17B6, HSD17B7, HSF2, HSP90AA1, HSPA8, HSPB8, HSPE1, HSPG2, HSPH1, HTATIP2, HTR1D, HTRA1, IARS2, ICAM1, ICAM2, ICOS, ID2, ID3, ID4, IDH1, IDS, IER2, IFI16, IFI27, IFI30, IFI35, IFI44, IFI6, IFIH1, IFIT2, IFIT3, IFITM1, IFNA16, IFNA5, IFNA7, IFNB1, IFNG, IFNGR1, IFNL1, IFT46, IFT74, IGF2R, IGFBP1, IGFBP2, IGFBP3, IGFBP5, IGHMBP2, IGL, IKBKB, IKBKE, IKBKG, IL11, IL11RA, IL13RA2, IL1A, IL1B, IL1R1, IL1R2, IL1RAP, IL2RA, IL2RG, IL4, IL5, IL6, IL6R, IL7R, ILF2, ILF3, IMPA2, INHBA, INHBB, INPP4A, INPP5D, INPP5K, INPPL1, INS, INSR, INTS10, IQGAP1, IRAK1, IRF1, IRF3, IRF7, IRS2, ISCU, ITGA1, ITGA2, ITGA4, ITGA7, ITGAM, ITGAV, ITGB1, ITGB4, ITIH5, ITPKA, ITPR1, ITPR2, ITPRID2, JADE2, JAG1, JAG2, JAK1, JAK2, JAK3, JAM3, JCAD, JUN, JUP, KAT6B, KBTBD2, KCNAB1, KCNB1, KCND3, KCNF1, KCNJ14, KCNJ3, KCNK1, KCNQ1, KCNS3, KCTD14, KCTD17, KDR, KEL, KIAA0586, KIAA0753, KIAA1217, KIF20A, KIF23, KIF2C, KIF4A, KIF5C, KIFC1, KIFC3, KIR2DL4, KIR2DS5, KISS1, KIT, KLF10, KLF15, KLF2, KLF4, KLHDC2, KLHL1, KLHL9, KLK6, KNL1, KNOP1, KPNA1, KPNA2, KPNA4, KPNB1, KRT10, KRT13, KRT15, KRT26, KRT34, KRT9, KRTAP15-1, KXD1, LAD1, LAMB3, LAMC2, LAMP3, LAMP5, LARS1, LASP1, LBH, LCN2, LCORL, LDB1, LDHA, LDHAL6B, LDLR, LDLRAD3, LEFTY1, LEUTX, LGALS1, LGALS4, LGR5, LIAT1, LIFR, LILRA5, LILRB2, LIMK1, LIN28B, LIN7C, LINGO1, LMNB1, LMO2, LMO7, LMOD1, LONP2, LOXL2, LPCAT1, LPCAT3, LRATD1, LRCH2, LRIF1, LRP6, LRRC14, LRRC17, LRRC41, LRRN1, LSS, LST1, LTB, LTBP1, LTF, LY6E, LYN, LYPD1, M6PR, MACO1, MAD1L1, MAF, MAFB, MAGEA3, MAGEF1, MAGI3, MAGOHB, MALSU1, MAML2, MAN1A2, MAN2A2, MANEA, MANEAL, MANF, MAP1B, MAP2K1, MAP2K2, MAP2K3, MAP2K6, MAP3K1, MAP3K8, MAP4K4, MAP7, MAP7D3, MAPK1, MAPK11, MAPK12, MAPK13, MAPK14, MAPK3, MAPK8, MAPK8IP3, MAPK9, MAPKAPK2, MAPRE1, MARCKSL1, MARVELD2, MASP1, MAT2B, MAX, MAZ, MCL1, MCM2, MCM3, MCM3AP, MCM4, MCM5, MCM6, MCM7, MDC1, MDH1, MDM2, ME2, MEAK7, MED21, MED6, MEF2A, MEF2C, MEGF9, MESD, MET, METAP1, METTL9, MFAP2, MFAP5, MFF, MFHAS1, MGAT2, MGP, MGST2, MGST3, MICOS13, MKI67, MKNK2, MLC1, MLH1, MLLT10, MMP16, MMP24, MMP3, MMS19, MMUT, MNAT1, MNT, MOGAT1, MORC3, MORF4L2, MORN5, MPST, MRGPRD, MRPL15, MRPL19, MRPL3, MRPL50, MRPL57, MRPS11, MSC, MSH2, MSH5, MSI1, MSI2, MSMO1, MT-ATP8, MT-CO3, MT-ND3, MT1E, MT1F, MTF2, MTFR1, MTHFD2, MTIF2, MTMR4, MTOR, MTRR, MUC16, MX1, MX2, MXD3, MXI1, MXRA7, MYBBP1A, MYBL1, MYC, MYCBP2, MYCN, MYD88, MYH1, MYH8, MYH9, MYL12B, MYL4, MYNN, MYO10, MYO1D, MYOF, MZB1, NAA25, NAB2, NAMPT, NAP1L2, NAPA, NAT1, NBL1, NCALD, NCAPD2, NCAPH, NCAPH2, NCEH1, NCF2, NCKAP1, NCKAP1L, NCLN, NCOA1, NDC80, NDUFAF3, NDUFB2, NDUFB3, NEBL, NECTIN2, NECTIN3, NEDD4L, NEFM, NEGR1, NEIL3, NENF, NEU2, NFATC1, NFATC3, NFIC, NFIL3, NFKB1, NFKB2, NFKBIA, NFKBIE, NFRKB, NGFR, NIPAL3, NIT2, NKX2-3, NKX2-6, NKX6-1, NLRC5, NME1, NME2, NME3, NMI, NMU, NNAT, NOL8, NOP53, NOS2, NOS3, NOTCH1, NOTCH2, NPAS3, NPC1, NPC1L1, NPTX2, NR0B2, NR1D2, NR2C1, NR5A2, NREP, NRN1, NSDHL, NSUN2, NT5E, NTRK1, NUB1, NUCB1, NUDT3, NUDT7, NUMB, NUP188, NUP214, NUP85, NUP93, NUP98, NUSAP1, NXT2, OAZ2, OBI1, OCA2, OCIAD1, OGN, OPTC, OR10K2, OR11A1, OR4D10, OR4K14, OR4K17, ORAI1, OSBPL1A, OSGIN2, OSMR, OSTF1, P4HB, PABPC1, PACRGL, PAF1, PAFAH1B2, PAFAH2, PAH, PAK1, PAK6, PAM, PAMR1, PAN2, PAOX, PAQR5, PARP1, PARP14, PBX1, PCCB, PCDH7, PCGF5, PCK1, PCK2, PCMT1, PCNA, PCSK6, PCYOX1, PDCD10, PDE10A, PDE2A, PDE3A, PDE4D, PDE4DIP, PDGFA, PDGFC, PDGFRA, PDGFRB, PDIA4, PDIA6, PDK1, PDK3, PDLIM4, PEBP1, PEG10, PEG3, PELI2, PENK, PERP, PEX11A, PEX19, PEX5, PF4V1, PFAS, PFKFB1, PFKFB2, PFKL, PFKP, PGAM2, PGAP3, PGD, PGF, PGK1, PGLYRP1, PGM1, PHC2, PHF11, PHGDH, PHKA2, PHLDA1, PHLPP1, PHPT1, PHTF2, PI3, PI4KB, PICALM, PIGS, PIGT, PIK3CA, PIK3CB, PIK3CD, PIK3CG, PIK3R1, PIK3R2, PIKFYVE, PIM1, PIP4K2B, PIWIL4, PKD1L1, PKN2, PKNOX1, PKP4, PLA2G12A, PLA2G12B, PLA2G1B, PLA2G2A, PLA2G2E, PLA2G4A, PLAC8, PLAU, PLAUR, PLCB1, PLCB3, PLCB4, PLCD1, PLCD3, PLCD4, PLCG1, PLCG2, PLEKHA2, PLOD1, PLPP1, PLPP2, PLPPR1, PLS1, PLSCR1, PLXNA2, PM20D2, PMAIP1, PML, PNMT, PNN, PNOC, PNPO, POLA1, POLA2, POLE, POLE2, POLG, POLR2A, POLR2B, POLR2C, POLR2D, POLR2H, POLR2I, POLR2J, POLR2K, POLR2L, POLR3B, POMC, POMGNT1, POPDC1, POU2AF1, POU5F1, POU6F1, PPARA, PPARGC1A, PPIA, PPIB, PPIH, PPME1, PPP1R12C, PPP1R2, PPP1R7, PPP2CB, PPP2R1A, PPP2R1B, PPP2R2A, PPP2R5A, PPP2R5D, PPP3CB, PPP4C, PRAME, PRC1, PRCP, PRDM12, PRDX2, PRDX4, PRDX6, PRF1, PRG2, PRIM1, PRKACA, PRKACB, PRKAR1A, PRKAR2B, PRKCA, PRKCB, PRKCE, PRKCG, PRKCI, PRKCZ, PRKD3, PRKX, PRLR, PRMT3, PROM1, PROSER1, PRR15L, PRR3, PRSS2, PRSS22, PRSS3, PRXL2A, PSEN1, PSMA5, PSMA6, PSMA7, PSMB10, PSMB2, PSMB3, PSMB4, PSMB5, PSMB6, PSMB7, PSMB8, PSMB9, PSMC1, PSMC2, PSMC3, PSMC4, PSMD1, PSMD14, PSMD2, PSME1, PTAFR, PTCD2, PTCH1, PTEN, PTGER2, PTGER3, PTGES, PTH1R, PTK2, PTK2B, PTP4A1, PTPDC1, PTPN11, PTPN12, PTPN14, PTPN2, PTPN22, PTPN7, PTPRD, PTPRM, PTPRO, PTPRR, PTTG1, PTX3, PUS10, PVR, PXDN, PYCR2, PYGB, PYGL, PYGM, PYGO2, QPCT, QPRT, QSOX1, RAB11A, RAB28, RAB31, RAB36, RAB37, RAB3GAP1, RAB3GAP2, RAB3IL1, RAB3IP, RAC1, RACK1, RAD1, RAD50, RAD51, RAD51B, RADX, RAI14, RALA, RALB, RALGAPB, RALGDS, RALGPS2, RAMP2, RAN, RAPGEF2, RARB, RARRES2, RASGRP3, RASL12, RASSF3, RASSF6, RB1, RBBP6, RBBP8NL, RBL1, RBL2, RBM11, RBM25, RBM4B, RCL1, RCSD1, REL, RELL1, RERE, RESF1, REXO4, RFC2, RFC3, RFC4, RGL2, RGMB, RGP1, RGS1, RGS2, RHOA, RHOB, RHOBTB3, RIF1, RIOK3, RIPK1, RIT1, RIT2, RLF, RMI1, RNASE2, RNASE4, RNASEH1, RNASEH2A, RND3, RNF121, RNF2, RNF31, RNF38, RNFT1, RNGTT, RNMT, ROCK2, RORA, RORB, RPA1, RPA2, RPL12, RPL15, RPL18A, RPL19, RPL21, RPL3, RPL36AL, RPS16, RPS19, RPS20, RPS21, RPS23, RPS24, RPS3, RPS3A, RPS4Y1, RPS6, RPS6KA1, RPS6KB1, RPS6KB2, RPS6KC1, RPS9, RREB1, RRM2, RRP1B, RSPO1, RSRC2, RSRP1, RUNX1, RUVBL2, RXRB, RYK, S100A6, S100A8, S100P, SALL4, SAMHD1, SAMSN1, SAT1, SATB1, SC5D, SCAF11, SCAI, SCAMP1, SCAMP5, SCD, SCN8A, SCNN1A, SDCBP2, SDF2L1, SDHA, SEC11C, SEC23A, SEC24A, SEL1L3, SELENOW, SELPLG, SEMA3F, SEMA4D, SENP1, SERINC1, SERINC5, SERPINA1, SERPINA12, SERPINA3, SERPINA4, SERPINB11, SERPINC1, SERPINE1, SERPINF1, SERPINH1, SERPINI1, SF3B4, SFN, SFPQ, SFRP1, SFXN3, SFXN4, SGK1, SGPL1, SH2B2, SH3GLB1, SH3YL1, SHB, SHC1, SIDT2, SINHCAF, SIPA1L1, SKA1, SKI, SKP1, SKP2, SLAMF1, SLC12A2, SLC12A6, SLC15A2, SLC15A3, SLC16A8, SLC17A6, SLC17A7, SLC1A1, SLC1A2, SLC1A3, SLC22A2, SLC24A4, SLC25A10, SLC25A30, SLC25A4, SLC25A5, SLC26A9, SLC27A1, SLC2A1, SLC2A3, SLC30A4, SLC35A1, SLC35E4, SLC35F2, SLC39A13, SLC39A14, SLC39A2, SLC39A5, SLC39A6, SLC3A2, SLC44A1, SLC4A4, SLC50A1, SLC5A6, SLC6A8, SLC7A1, SLC7A11, SLC7A2, SLC7A9, SLCO2A1, SLCO3A1, SLF1, SLIT1, SLITRK4, SLK, SMAD3, SMARCA2, SMARCA4, SMARCB1, SMC1A, SMC1B, SMC2, SMDT1, SMG1, SMG5, SMIM11, SMN1, SMOX, SMYD2, SNAI1, SNAPC3, SNCAIP, SND1, SNRPF, SNRPN, SNX16, SOAT2, SOCS3, SOCS6, SOD2, SORL1, SORT1, SOS2, SOX11, SP100, SP110, SPAG1, SPAG16, SPAG7, SPARC, SPCS3, SPG21, SPG7, SPIN3, SPINK1, SPINT2, SPIRE2, SPN, SPNS2, SPO11, SPP1, SPSB1, SPSB2, SQLE, SRC, SRD5A1, SRF, SRGAP2, SRI, SRP68, SRPK1, SRPRA, SRRM2, SRSF1, SRSF11, SRSF3, SRSF5, SSX2IP, SSX3, STAT1, STAT3, STAT5A, STAT5B, STAT6, STC1, STEAP4, STIL, STK17B, STK31, STK32B, STK39, STMN1, STOX2, STRN, SUB1, SUCLG1, SUCLG2, SULT1A1, SULT1E1, SUPT6H, SUSD5, SUV39H1, SV2A, SYCP3, SYDE1, SYDE2, SYK, SYNGR1, SYNJ1, SYT12, SYTL4, TAB1, TAB2, TACC2, TACO1, TAF10, TAF1B, TAF1C, TAF5, TAL1, TANK, TAP1, TAPBP, TARS1, TAS2R16, TBC1D15, TBC1D22A, TBCC, TBL1X, TBX2, TBXA2R, TBXT, TCAIM, TCEAL9, TCF3, TCF4, TCF7, TCIRG1, TCN1, TCP1, TEFM, TEK, TENM4, TES, TF, TFAP2A, TFAP2B, TFAP2C, TFDP1, TFDP2, TFEB, TFEC, TFF1, TFRC, TGFBR2, TGIF1, TGM2, TGM3, TGS1, TH, THBD, THBS1, THOC1, THOC5, THY1, TICAM2, TIE1, TIGAR, TIMM10, TIMM22, TIMM8B, TIMP3, TINAGL1, TK1, TLE3, TLR4, TLX2, TM2D3, TM4SF4, TM7SF2, TM9SF4, TMC8, TMEM132A, TMEM151B, TMEM183A, TMEM185A, TMEM258, TMEM45B, TMEM51, TMEM71, TMEM94, TMEM97, TMOD1, TMOD3, TMPO, TMSB10, TMSB15A, TNFAIP2, TNFAIP3, TNFAIP6, TNFAIP8, TNFRSF10A, TNFRSF1A, TNFRSF4, TNFRSF8, TNFSF11, TNNC1, TNRC6A, TONSL, TOP2A, TOP3A, TOR3A, TOX, TP53, TP53BP1, TP53BP2, TP53I11, TP53I3, TPD52, TPMT, TPP1, TPRG1, TPT1, TRADD, TRAF3IP3, TRAK2, TRAM1, TRAPPC10, TRIB3, TRIM13, TRIM2, TRIM26, TRIM27, TRIM73, TRIM8, TRIP10, TRIP12, TRIP13, TRIP4, TRPC4AP, TRRAP, TSC2, TSC22D2, TSHR, TSLP, TSNAX, TSPAN1, TSPAN2, TSPAN32, TSPAN33, TTC38, TTC39B, TTC7A, TTK, TUBA1A, TUBA1B, TUBA1C, TUBB, TUBB2A, TUBB2B, TUBB3, TUFT1, TULP1, TULP4, TUT7, TWF1, TXK, TXNDC8, TXNIP, TXNRD1, TXNRD3, TYMS, TYRP1, U2AF2, UAP1, UBA1, UBA3, UBA52, UBC, UBE2D3, UBE2E2, UBE2L3, UBE2N, UBE2S, UCP1, UCP2, UGT1A3, UGT1A4, UGT2B11, ULBP1, ULK1, ULK2, UNC93A, UPP1, UQCR11, USP10, USP11, USP24, USP25, USP37, UTP4, UXS1, VAC14, VAPB, VARS1, VASH1, VASN, VAV1, VAV3, VCAM1, VCAN, VDAC1, VGLL1, VHL, VKORC1, VPS13A, VPS52, VRK2, VSNL1, VTN, WASF3, WASHC5, WBP1L, WDR1, WDR26, WFDC2, WIF1, WNK1, WNT10A, WNT2, WNT3, WNT5A, WNT8B, WNT9B, WTAP, WWP2, XBP1, XPO1, XPO7, XRCC3, XRN1, YBX1, YES1, YIPF5, YKT6, YOD1, YPEL3, YWHAB, YWHAG, YWHAH, YWHAQ, YWHAZ, ZBP1, ZBTB10, ZBTB14, ZBTB24, ZBTB25, ZBTB38, ZCCHC14, ZCCHC4, ZCCHC7, ZDHHC2, ZEB1, ZFP14, ZFP36, ZFP69B, ZFX, ZFYVE16, ZHX2, ZHX3, ZIM3, ZKSCAN5, ZMAT3, ZMYND10, ZNF140, ZNF143, ZNF202, ZNF226, ZNF235, ZNF280A, ZNF365, ZNF385C, ZNF44, ZNF45, ZNF532, ZNF627, ZNF652, ZNF678, ZNF692, ZNF697, ZNHIT3, ZP3, ZSCAN2, ZWINT
